Paper: PMC9039740
Gene lists read by software from the paper's tables and supplementary files (Rummagene). Names were converted to human gene symbols, whatever the organism studied; row order is not kept.

Column: mmc1.docx-3-Antibody
Caption: Supplementary data 1
Genes (10): FADS1, CBS, YTHDF2, METTL3, ACSL4, ELOVL2, LPCAT3, SCD, ELOVL5, FADS2
